Paper: PMC6688242
Source: Rummagene, which extracts columns of genes from supplementary tables. Genes are given as human symbols even where the study used another organism, and not in the table's order.

Column: 13023_2019_1169_MOESM1_ESM.xlsx-report_Filtered_data_stat-Supplementary_Table_1_RNA-seq_data_summary
Caption: To systematically analyze mRNAs related to SAPHO syndrome, approximately **1**  Table S1. RNA-Seq data summary. Amount of reads aquired by RNA-Seq and quality control data summary of each sample. (XLSX 10 kb)
Genes (7): C6 C5 C4A PSMD1 C2 RPS5 C3

Column: 13023_2019_1169_MOESM2_ESM.xlsx-Sheet1-Supplementary_Table_2_Differentially_expressed_genes
Caption: identified between SAPHO group and Control group using “P < 0.05, fold change > **2**  Table S2. Differentially expressed genes. List of differentially expressed genes in SAPHO syndrome, related P value, fold change, and up/down regulation of genes were shown on Additional file 1: Table S1. (XLSX 37 kb)
Genes (426): GLB1L TINAGL1 SUGCT NPIPB5 EDNRB SERPINE2 THBS1 TBC1D8B UMOD CACNB4 AGMO GLDC ALB CSPG4 OR52K2 RBM11 MCAM LRRC8B KLF5 TBXT LEFTY1 BCORL1 RNF144A CTAGE6 AXL APOE MELK TOP2A FCER2 GUCY1A1 CFI MARK4 DTL LTBP1 ITGB5 TTC21A PKN3 TUSC3 RASA4 AKR1B10 MYH10 NRP2 GADD45G ANKHD1-EIF4EBP3 CRISP3 GFI1B RERE OR2A7 BAG2 DLGAP5 NECTIN2 MAGEA3 SHTN1 TMEM217 RNASE3 FNTB DCT MPZL1 NSG1 GJB6 EXTL1 PPARD HMGB3 BCL11A MITF KSR1 H3C2 MEX3C FZD7 H2BC13 FSTL1 ITGB3 CTAGE15 COMTD1 LAMA4 CTSE SYNRG EPHA3 RFX1 EGR2 H2BC17 BORCS5 SLC28A3 CD200 PTP4A3 CEMIP PRRX1 VSTM4 CSF2RA SOX13 KMT2D SASH1 ESPN POC1A MACF1 SMIM5 GNG12 CYP7A1 ABCC4 CTDNEP1 DNAJB5 DCBLD2 CD36 KRT19 ARPP21 CCND1 DAAM2 ZNF385A COL9A2 FOSB DNLZ CPNE5 NANOS1 CITED4 TMEM265 H3C10 ADAM20 PARP3 S100A6 CCRL2 FXYD3 THBS4 MARCHF3 GPR15 FADS1 GNAT2 CYYR1 GP1BB HEY1 MYL6B KIF20A MYL4 IGF2BP1 PRLR GPR135 OLFM4 ZIK1 TIGD3 SPSB2 MAPRE3 HSPA2 DMC1 SLC31A2 SOX4 DBF4 TOX2 RNASE6 H3C3 MICA H2BC14 SDCCAG8 CLXN GATAD2B EPS8 CCL2 HLA-DMA PLA2G12A TSPO RUFY4 NT5M RGS6 CHKA PDE5A RUNX2 FCER1G GPNMB FAM13A DOCK1 AIF1L ANKUB1 PAGE5 SOX10 NTAN1 CTDSPL PRC1 GRAMD1C SPARC PLP2 AKAP17A SAMD4B ANKRD52 S100B RPS6KA1 CLEC5A MEOX2 ERRFI1 ASB2 TPGS1 GSTA1 CFL2 CST7 SLC4A8 EMILIN1 MMP8 BAGE5 HBG1 DDIAS RILP HMGA2 GPC6 MAML2 SH2D4B FDX2 TMEM106A MAGEA4 MLXIP S100A13 TMEM253 MADCAM1 C11orf42 FAM222B PMP22 CEP126 ZDHHC11 NCAPG POMZP3 PRR12 FITM1 MCRIP2 ARL4D KRT18 CNN3 RAB13 ARHGAP6 ZBTB8A GNLY TMEM144 TCP11L1 CYFIP1 CD151 FAT1 GLIS3 ALDOB LOXL1 NCAM1 CMTM5 SRCAP FBXO39 PROS1 CHST2 RAPGEF1 PTGFRN ZBTB10 TNS3 CFAP54 FUT4 LRATD2 ESPL1 TDRD9 VPS52 RAB32 GPR52 NIBAN2 HBG2 SQLE RAB5IF PF4 CDH11 ARHGEF40 PHACTR3 TWIST2 GSTM3 ADORA2B PTTG2 CLDN5 PCBP2 ALDH1A3 U2AF1 E2F1 PTGDR LAMC1 SELENBP1 S100A12 CAPNS2 NICOL1 MMP16 CNKSR3 SHLD1 MAGEA6 MGLL LRP2 DEFA3 VPS37C H2BC3 OR52K1 SRRM2 SOX5 ANLN BIRC5 ALDH1A1 CDKN2C TNC S100A16 UCHL1 C1orf216 HLA-DRB4 NIPAL2 C8orf82 NHLH1 PLOD2 FZD6 MAGEA12 TIMP3 PTGS2 PLEKHG2 LGALS3 GNG11 EP400 SRPX VPS11 COL4A2 DAB2IP CASP2 SUSD4 POLR3K MOK GP9 SETD1B AMOTL1 ENO3 IL24 GOLGA6B CDC20 SCN9A SERPINB10 H2AC12 MKI67 B3GALT4 TRIM36 ERBB3 SNRNP25 A2M ADAMTSL4 DPCD UGT2B7 METRN MDGA1 ITGA2B SDC4 H2AC14 SERPINA3 PXDN DST NXT2 GAS7 RAB36 WWTR1 ZC3H12C RBMS2 HNRNPL ATP1B1 EGR3 SIGLEC12 SLC6A19 CD24 CTHRC1 NFKBIB LAMB1 FST AUTS2 SLC30A1 FLRT3 RAB3B RANBP17 FKBP5 SP2 LIPE UPP1 MYADM DHCR7 GRPEL1 SPRYD7 ZMIZ1 SMOX CENPF SYTL5 MBD6 SSC5D C18orf32 SLC2A1 KIF14 DUSP4 ACP6 CTSH HMMR LOXL4 HIVEP3 TBCE MDM2 KPNA2 TUBB6 PIGR BRD4 FLT3 AMIGO2 DNAH17 TSPAN33 PCK1 MAGEC2 MPEG1 SHPK PDLIM1 MYO15A DIXDC1 PNMA8A CD302 MAPK6 GPR157 VEPH1 ELOVL7 IL13RA2 IFNGR2 RGS1 GRHL1 ERMARD STIL SEZ6 TNFRSF17 HMCN1 ERP27 SURF6 KIRREL1 PLP1 RCVRN ALAS2 YAP1
